Source: Rummagene, which extracts columns of genes from supplementary tables. Genes are given as human symbols even where the study used another organism, and not in the table's order.

Genes (7): TTL TCP1 MTHFD2 PTMA BOLA3 COQ3 MAPRE1
Column: jcav11p1393.nxml--Gene
Caption: of microarray GSE53625 were used to validate our results. As was shown in Table **4**  Verification for top 4 prognosis gene in GEO datasetsTCP1MTHFD2COQ3AC016205.1PTMAMAPRE1BOLA3TTL

Paper: PMC6995384
